Paper: PMC10539340
Gene lists read by software from the paper's tables and supplementary files (Rummagene). Names were converted to human gene symbols, whatever the organism studied; row order is not kept.

Column: 41467_2023_41724_MOESM4_ESM.xlsx-Figure_2J-Unnamed_0
Caption: Source Data
Genes (8): IL10, IL13, CALCA, IL9, IL17A, CCL2, CCL5, IL5

Column: 41467_2023_41724_MOESM4_ESM.xlsx-Figure_5G-Unnamed_0
Caption: Source Data
Genes (6): CCL5, IL10, TNF, IL5, CALCA, IL17A

Column: 41467_2023_41724_MOESM4_ESM.xlsx-Sup_Fig_3E-Unnamed_0
Caption: Source Data
Genes (7): IL17A, CCL2, IL10, IL5, CALCA, CCL5, IL9
